Paper: PMC2731535
Source: Rummagene, which extracts columns of genes from supplementary tables. Genes are given as human symbols even where the study used another organism, and not in the table's order.

Column: zdb2137.nxml--Gene
Caption: examined by a minimum of two and maximum of five cohorts, are presented in **Table 3**  Pooled ORs for 27 SNPs and risk for diabetic retinopathy in type 1 diabetes, type 2 diabetes, and both types of diabetesAGTR1ITGA2ADRB3AGTAPOEFGF2NOS3SLC2A1HLAICAM1MTHFRNPYPAI-1PON1PON2PPARGAGERVDRVEGF
Genes (18): ITGA2 AGT ADRB3 PON1 ICAM1 VEGFA PON2 VDR NOS3 SLC2A1 APOE MTHFR NPY AGTR1 AGER FGF2 PPARG SERPINE1
